Source: Rummagene, which extracts columns of genes from supplementary tables. Genes are given as human symbols even where the study used another organism, and not in the table's order.

Genes (567): ACAN, ACP1, ACP5, ACTA2, ACVRL1, ADA2, ADAM12, ADAM9, ADAMTS8, ADGRE2, ADGRE5, ADGRG1, ADGRG2, ADM, AFM, AFP, AGR2, AHNAK2, AHSG, AK1, ALDH1A1, AMBP, AMY2A, AMY2B, ANGPTL3, ANGPTL4, ANKRD54, ANXA1, ANXA10, ANXA5, AOC3, APCS, APLP1, APOA2, APOA4, APOC1, APOD, APOE, APOL1, APOM, AREG, ARG1, ARHGEF5, ASGR1, ASGR2, ATRAID, AXL, B2M, B3GNT7, B4GALT1, B4GAT1, BAMBI, BCAN, BCL2L11, BLMH, BLVRB, BOC, BSG, BTN2A1, BTN3A2, C1QA, C1QL2, C1QTNF1, C2, C6orf58, C7, C9orf40, CA1, CA12, CA2, CA6, CA9, CALB2, CALCA, CAT, CBLN4, CCL11, CCL15, CCL21, CCL25, CCL26, CCL27, CCL3, CCN1, CCN4, CCN5, CCS, CD109, CD14, CD160, CD163, CD164, CD1C, CD207, CD27, CD276, CD28, CD300A, CD300C, CD300E, CD300LF, CD300LG, CD302, CD4, CD46, CD48, CD5, CD55, CD59, CD74, CD79B, CD83, CD86, CD8A, CDH1, CDH15, CDH17, CDH3, CDHR5, CDSN, CEACAM21, CELA2A, CELA3A, CES1, CES2, CFP, CGA, CGREF1, CHAD, CHCHD10, CHGA, CHI3L1, CHRDL1, CHRDL2, CKAP4, CKB, CLEC14A, CLEC3B, CLEC7A, CLMP, CLSTN2, CNTN5, COL18A1, COL1A1, COL4A1, COL6A3, COLEC12, COMP, CPA1, CPA2, CPB1, CPE, CPM, CPOX, CPQ, CPXM2, CREG1, CRH, CRHBP, CRIM1, CRISP2, CRTAC1, CRTAM, CSF1, CST3, CST7, CTHRC1, CTRB1, CTRC, CTRL, CTSF, CTSL, CTSO, CTSS, CTSV, CTSZ, CX3CL1, CXADR, CXCL17, DCBLD2, DCN, DCTPP1, DDI2, DDR1, DKK4, DLL1, DMP1, DNER, DNPH1, DPEP1, DPP4, DPP6, DSC2, DSG2, DSG4, ECE1, EDA2R, EFCAB14, EFEMP1, EFNA1, EFNA4, EIF5A, ELN, ENO3, ENTPD5, EPHA1, EPHA2, EPHB4, EPHB6, EPO, ERBB2, ERP44, F13B, F2, FABP1, FABP2, FABP3, FABP4, FAM3B, FAM3C, FAM3D, FAS, FBLN2, FCN2, FCRL6, FGF16, FGF5, FGFBP1, FGFBP2, FGFBP3, FGFR2, FGL1, FN1, FOLR2, FSTL1, FSTL3, GALNT2, GALNT3, GAS2, GASK1A, GCG, GCNT1, GDF15, GET3, GFRA1, GGT5, GH1, GHR, GHRL, GID8, GIMAP7, GIMAP8, GM2A, GNLY, GNPDA2, GOLM2, GOT1, GP1BA, GP2, GPA33, GPC5, GPNMB, GPR37, GRN, GSN, GSR, GUCA2A, GZMB, HAVCR1, HAVCR2, HBQ1, HEPH, HGS, HPGDS, HSD11B1, HSPB6, HSPG2, IFNGR1, IGFBP2, IGFBP3, IGFBP4, IGFBP6, IGSF8, IL10, IL10RB, IL12B, IL12RB1, IL15, IL15RA, IL17A, IL17C, IL17RB, IL18BP, IL18R1, IL19, IL1R1, IL2RA, IL33R, IL4R, IL5RA, IL6, IL6ST, IMMT, INSL5, ISM2, ITGA11, ITGA2, ITGA6, ITGAV, ITGB2, ITGBL1, ITIH3, JAM2, KIAA2013, KIRREL2, KLB, KLK11, KLK13, KLK4, KLK7, KLKB1, KLRB1, KLRD1, KRT19, KRT5, KYNU, LAG3, LAIR1, LAYN, LBP, LCN15, LCN2, LDLR, LEPR, LETM1, LGALS3, LGALS4, LGALS9, LHPP, LIFR, LILRA5, LILRB4, LMOD1, LRG1, LRIG1, LRRN1, LRTM2, LTBP2, LTBR, LXN, LY9, MAMDC2, MANSC1, MASP1, MATN3, MDK, MEPE, MERTK, MIA, MILR1, MKI67, MMP12, MMP3, MMP7, MNDA, MRC1, MSR1, MUC13, NAAA, NBL1, NCAM1, NCAN, NCR1, NCR3LG1, NCS1, NECTIN2, NECTIN4, NEFL, NELL1, NFASC, NOS1, NOTCH1, NPC2, NPDC1, NPHS1, NPM1, NPPB, NPPC, NPTXR, NRCAM, NRP1, NXPH3, OCLN, OGN, OMD, OMG, OSMR, PALM, PALM2AKAP2, PCDH1, PCOLCE, PDCD1LG2, PDGFRA, PEPD, PGF, PHLDB1, PHYKPL, PI3, PIGR, PIK3IP1, PILRA, PILRB, PINLYP, PLA2G10, PLA2G1B, PLA2G7, PLAT, PLAU, PLAUR, PLB1, PLXNB2, POF1B, PON1, PON3, PPCDC, PPY, PRAP1, PRCP, PRDX2, PRDX6, PREB, PRG2, PRSS2, PRSS27, PRSS8, PSG1, PSMD9, PSME1, PSPN, PTGDS, PTK7, PTPRF, PTPRH, PTPRR, PTPRZ1, PTX3, PYY, QPCT, RAB6A, RBFOX3, RBKS, RBP2, REG1A, REG1B, REG3A, REG4, RELT, REN, RETN, RIGI, RNASE1, RNASE6, RNASET2, RNF149, RTN4R, S100P, SCARA5, SCARB2, SCARF2, SCG2, SCGN, SDC4, SEL1L, SEMA3F, SEMA7A, SEPTIN8, SERPINI1, SETMAR, SFTPA2, SHISA5, SIGLEC1, SIGLEC10, SIGLEC6, SIRPA, SIRPB1, SLAMF1, SLAMF7, SLAMF8, SLITRK1, SLITRK2, SLITRK6, SMAD5, SMOC2, SMPDL3A, SNCG, SORD, SPINK1, SPINK4, SPINT2, SPOCK1, SPON1, SPON2, ST13, STC2, TACSTD2, TAFA5, TCL1A, TCN2, TDO2, TEK, TFF1, TFF2, TFF3, TGFA, TGFBI, TGFBR2, TGOLN2, THBD, THOP1, TIMP1, TIMP4, TINAGL1, TMPRSS15, TNF, TNFRSF10A, TNFRSF10B, TNFRSF10C, TNFRSF11A, TNFRSF11B, TNFRSF12A, TNFRSF14, TNFRSF19, TNFRSF1A, TNFRSF1B, TNFRSF21, TNFRSF4, TNFRSF9, TNFSF10, TNFSF11, TNFSF12, TNFSF13, TNXB, TPK1, TPP1, TSHB, ULBP2, UMOD, VASN, VCAM1, VEGFA, VEGFD, VSIG2, VSIG4, VSNL1, VTCN1, VWC2, VWF, WDR46, WFDC2, WFIKKN1, WIF1, WNT9A, XCL1, XG, XPNPEP2, YAP1, YOD1
Column: 41467_2025_64634_MOESM4_ESM.xlsx-Fig_2a-d-Proteins_3

Genes (524): ACP5, ACTA2, ACVRL1, ADA2, ADAM12, ADAM9, ADAMTS8, ADGRE2, ADGRE5, ADGRG1, ADGRG2, ADM, AFM, AFP, AGR2, AGRN, AHNAK2, ALDH1A1, AMBP, AMY2A, AMY2B, ANGPTL4, ANXA10, ANXA5, AOC3, APCS, APLP1, APOA2, APOA4, APOC1, APOD, APOE, APOH, APOL1, APOM, AREG, ASGR1, ASGR2, ATRAID, AXL, B2M, B3GNT7, B4GALT1, B4GAT1, BACC1, BAMBI, BCAN, BCL2L11, BLNK, BMPER, BOC, BSG, BTN2A1, BTN3A2, C1QA, C1QTNF1, C2, C6orf58, C7, CA12, CA6, CA9, CALB2, CALCA, CBLN4, CCL14, CCL15, CCL21, CCL25, CCL26, CCL27, CCL3, CCN3, CCN4, CCN5, CCND2, CCS, CD14, CD160, CD1C, CD207, CD27, CD274, CD276, CD28, CD300A, CD300C, CD300E, CD300LF, CD300LG, CD302, CD4, CD46, CD48, CD5, CD55, CD59, CD7, CD74, CD79B, CD83, CD86, CD8A, CD99, CDH1, CDH15, CDH17, CDH3, CDSN, CELA3A, CES1, CFP, CGA, CGREF1, CHAD, CHCHD10, CHGA, CHI3L1, CHIT1, CHRDL1, CHRDL2, CKAP4, CKB, CLEC14A, CLEC3B, CLEC4C, CLEC4D, CLEC7A, CLGN, CLMP, CLSTN2, CNTN5, COL18A1, COL1A1, COL4A1, COL6A3, COLEC12, COMP, CPA1, CPA2, CPB1, CPXM2, CREG1, CRH, CRHBP, CRIM1, CRIP2, CRTAC1, CSF1, CST3, CTHRC1, CTRB1, CTRC, CTRL, CTSF, CTSL, CTSO, CTSV, CTSZ, CX3CL1, CXADR, CXCL16, DCBLD2, DCN, DCXR, DDR1, DKK4, DLL1, DMP1, DNER, DPEP1, DSC2, DSG2, DSG4, EDA2R, EDN1, EFCAB14, EFEMP1, EFHD1, EFNA1, EFNA4, ELN, ENO3, ENPP5, ENTPD5, EPHA1, EPHA2, EPHB4, EPO, EPS8L2, ERBB2, ERI1, ESAM, FABP1, FABP2, FABP3, FABP4, FAM3B, FAM3C, FAM3D, FBLN2, FCN2, FGF23, FGF5, FGFBP1, FGFBP2, FGFBP3, FGFR2, FGL1, FOLR2, FOXJ3, FRZB, FSTL1, FSTL3, GALNT2, GALNT3, GCG, GCNT1, GDF15, GFRA1, GGT5, GH1, GHR, GIMAP7, GM2A, GMPR2, GNLY, GNPDA2, GOT1, GPA33, GPC5, GPNMB, GPR37, GRN, GSN, GSR, GSTA1, GSTA3, GUCA2A, GUSB, GZMB, HADH, HAVCR1, HAVCR2, HEPH, HGS, HPGDS, HRC, HSD11B1, HSPB6, HSPG2, HYOU1, IFNGR1, IGFBP1, IGFBP2, IGFBP3, IGFBP4, IGFBP6, IGFBP7, IGFBPL1, IGSF8, IL10, IL10RB, IL12RB1, IL15, IL15RA, IL17C, IL17RB, IL18BP, IL18R1, IL1R1, IL2RA, IL33R, IL4R, IL5RA, IL6ST, INHBB, INSL5, ISM2, ITGA11, ITGA6, ITGAV, ITGBL1, ITIH3, JAM2, KAZALD1, KDR, KIRREL2, KLB, KLK11, KLK13, KLK4, KLK7, KLKB1, KLRB1, KLRD1, KRT19, KYNU, L1CAM, LACRT, LAG3, LAIR1, LAMP1, LAYN, LCN15, LCN2, LDLR, LEPR, LGALS3, LGALS4, LGALS9, LIFR, LILRB4, LRG1, LRIG1, LRP11, LRRN1, LRTM2, LTBP2, LTBR, MAMDC2, MANSC1, MDH1, MDK, MEPE, MERTK, MFAP4, MIA, MMP10, MMP12, MMP7, MRC1, MSR1, MSTN, MTPN, MUC13, MYBPC1, NAAA, NAGK, NBL1, NCAM1, NCAN, NCR1, NCR3LG1, NCS1, NECTIN2, NECTIN4, NEFL, NELL1, NFASC, NIT1, NPC2, NPDC1, NPHS1, NPPB, NPPC, NPY, NRCAM, NRP1, NTRK3, NXPH3, OGN, OMD, OMG, OSMR, PALM, PALM2AKAP2, PCDH7, PCOLCE, PDCD1LG2, PDGFRA, PEPD, PGF, PHLDB1, PHOSPHO1, PIGR, PIK3IP1, PILRB, PINLYP, PLA2G10, PLA2G1B, PLA2G7, PLAT, PLAU, PLAUR, PLB1, PLXNB2, PON1, PON3, PPP1R14D, PPY, PRAP1, PRG2, PROS1, PRRT3, PRSS27, PRSS8, PSAP, PSG1, PSPN, PTGDS, PTH1R, PTK7, PTPRH, PTPRZ1, PTX3, PYY, QPCT, RAB6A, RBFOX3, RBKS, RBP2, REG1A, REG1B, REG3A, REG4, RELT, REN, RETN, RIGI, RNASE1, RNASE4, RNASE6, RNASET2, RNF149, RTN4R, S100P, SCARA5, SCARB2, SCARF2, SCG2, SCGN, SCRG1, SDC4, SEL1L, SELL, SEMA3F, SEMA7A, SEPTIN8, SERPINI1, SETMAR, SHISA5, SIGLEC1, SIGLEC10, SIGLEC6, SIRPB1, SLAMF1, SLAMF8, SLITRK1, SLITRK2, SLITRK6, SMAD5, SMNDC1, SMOC2, SMPDL3A, SNCG, SORCS2, SORD, SPINK1, SPINK4, SPINT2, SPOCK1, SPON1, SPON2, ST13, SUSD5, TAFA5, TCL1A, TCN2, TDP1, TFF1, TFF2, TFF3, TFRC, TGFA, TGFBI, TGFBR2, TGOLN2, THBD, THOP1, THY1, TIMP1, TIMP4, TINAGL1, TMPRSS15, TNFRSF10A, TNFRSF10B, TNFRSF11A, TNFRSF12A, TNFRSF13B, TNFRSF14, TNFRSF19, TNFRSF1A, TNFRSF1B, TNFRSF21, TNFRSF4, TNFRSF6B, TNFRSF9, TNFSF10, TNFSF11, TNFSF12, TNFSF13, TNXB, TSHB, ULBP2, UMOD, UROD, VASN, VCAM1, VEGFD, VSIG2, VSIG4, VSNL1, VWC2, WDR46, WFDC2, WFIKKN1, WIF1, WNT9A, XG, XPNPEP2, YAP1, YOD1, ZBP1
Column: 41467_2025_64634_MOESM4_ESM.xlsx-Fig_2e-Proteins

Genes (174): ACTA2, ACVRL1, ADA2, ADAM12, ADGRG2, ADM, AFP, AGER, AGR2, AMBP, ANXA10, APOA4, AREG, ARHGEF5, ATP1B1, ATRAID, B2M, B4GALT1, BAMBI, BCAN, BCHE, BCL2L11, BTN2A1, C1QL2, CA12, CD163, CD27, CD276, CD300E, CD300LG, CD70, CD74, CD79B, CD8A, CD99, CDH3, CDSN, CHCHD10, CHI3L1, CHRM1, CKAP4, CKB, CLEC1A, CLMP, COL6A3, CREG1, CRISP2, CSF1, CST3, CTHRC1, CXCL9, DCBLD2, DLL1, DNAJA1, DNER, DSC2, EDA2R, EFEMP1, EFNA1, EFNA4, EGFR, EPHA2, EPHB4, EPHB6, FAM3B, FAM3C, FGF5, FGFBP1, FOLR2, FSTL1, FSTL3, GDF15, GFRA1, GHR, GIMAP8, GM2A, HAVCR1, HAVCR2, HIP1, HSPB6, IGFBP2, IGFBP3, IGFBP4, IGHMBP2, IL12RB1, IL15, IL17C, IL17RB, IL18BP, IL19, IL1R1, IL33R, JAM2, KLK4, KLK7, KLKB1, KLRB1, KRT19, LAG3, LAIR1, LAYN, LCN15, LIFR, LRRN1, LY9, MRC1, MYOM2, NBL1, NCAN, NCR1, NCR3LG1, NECTIN2, NECTIN4, NEFL, NOS1, NPC2, NPHS1, OGN, OMG, PCDHB15, PDCD1LG2, PEPD, PGF, PI3, PIK3IP1, PLA2G7, POF1B, PON1, PPP1R12B, PSG1, REG1A, REG1B, REG3A, REG4, REN, RNASE1, RNASET2, RNF149, SCARA5, SCARB2, SCARF2, SCGN, SEL1L, SHISA5, SIGLEC10, SLITRK2, SNCG, SPINK1, SPINK4, SPOCK1, SPON2, TFF1, TFF2, TFF3, TGFBR2, TGOLN2, TIMP4, TNFRSF10A, TNFRSF10B, TNFRSF11A, TNFRSF12A, TNFRSF14, TNFRSF1A, TNFRSF1B, TNFRSF21, TNFRSF4, TNFRSF9, TNFSF8, UMOD, VCAM1, VSIG4, VWC2, XCL1, YAP1
Column: 41467_2025_64634_MOESM4_ESM.xlsx-Fig_2e-Proteins_1

Genes (484): AARSD1, ACP1, ACP5, ACTA2, ACVRL1, ADA2, ADAM12, ADAM22, ADAM23, ADAM9, ADAMTS13, ADGRG1, ADGRG2, ADM, AFP, AGRN, AHNAK2, AK1, ALDH1A1, AMBP, ANGPTL4, ANKRD54, ANXA5, AOC3, APLP1, APOA2, APOA4, APOC1, APOE, APOL1, APOM, AREG, ARG1, ARSA, ARSB, ART3, ASAH2, ASGR1, ASGR2, ATRAID, AXL, B2M, B3GNT7, B4GALT1, B4GAT1, BAMBI, BCAN, BCL2L11, BLVRB, BMPER, BPIFB2, BSG, BTN2A1, C1QL2, C7, C9orf40, CA1, CA12, CA2, CA6, CALB2, CARHSP1, CAT, CCDC80, CCL14, CCL15, CCL25, CCL26, CCL27, CCN1, CCN3, CCN4, CCN5, CCS, CD14, CD160, CD163, CD1C, CD207, CD27, CD276, CD300A, CD300C, CD300E, CD300LF, CD300LG, CD302, CD46, CD48, CD5, CD55, CD59, CD74, CD79B, CD86, CD8A, CD93, CD99, CDH1, CDH15, CDH3, CDSN, CELA2A, CES1, CGA, CGREF1, CHAD, CHCHD10, CHGA, CHGB, CHI3L1, CHRDL1, CKAP4, CKB, CLEC14A, CLEC1A, CLEC3B, CLEC4D, CLMP, COL18A1, COL4A1, COL6A3, COLEC12, COMP, CPA2, CPPED1, CPXM2, CREG1, CRHBP, CRIM1, CSF1, CST3, CTHRC1, CTRC, CTRL, CTSV, CX3CL1, CXADR, DCBLD2, DCN, DCXR, DDI2, DDT, DGKZ, DKK4, DLL1, DMD, DMP1, DNAJB1, DNER, DNPH1, DPP4, DRAXIN, DSC2, DSG2, DTNB, ECE1, EDA2R, EDN1, EFCAB14, EFEMP1, EFHD1, EFNA1, EFNA4, EGFR, EIF4EBP1, ELN, ELOA, ENDOU, ENO3, ENPP5, EPHA1, EPHA2, EPHB4, EPHB6, EPO, ERBB3, ESAM, EZR, FABP1, FABP3, FABP4, FAM3B, FAM3C, FAM3D, FBLN2, FCER2, FCN2, FGF16, FGF5, FGFBP1, FGFBP2, FGL1, FLRT2, FOLR2, FSTL1, FSTL3, GALNT2, GASK1A, GCG, GDF15, GFRA1, GGT5, GH1, GHR, GID8, GIMAP7, GLOD4, GM2A, GNPDA2, GP1BA, GPA33, GPC5, GPNMB, GPR37, GRN, GUCA2A, GUSB, GZMB, HAGH, HAVCR1, HAVCR2, HBQ1, HEPH, HMBS, HRC, HSPB6, HSPG2, HYAL1, IDS, IFNGR1, IGFBP2, IGFBP3, IGFBP4, IGFBP6, IGFBP7, IGFBPL1, IL10RB, IL12B, IL12RB1, IL15, IL17A, IL17C, IL17RB, IL18BP, IL18RAP, IL19, IL1R1, IL2RA, IL33R, IL4R, IL6ST, INSL5, ISM2, ITGA11, ITGA2, ITGA6, ITGAM, ITGAV, ITGBL1, ITIH3, JAM2, KDR, KITLG, KLK11, KLK13, KLK4, KLKB1, KLRB1, KLRD1, KLRK1, KRT19, KYAT1, KYNU, L1CAM, LAG3, LAIR1, LAYN, LCN15, LCN2, LDLR, LEP, LGALS4, LGALS9, LHPP, LIFR, LILRB4, LRG1, LRRN1, LRTM2, LTBP2, LTBR, LXN, LY9, MAMDC2, MDK, MERTK, MMP10, MMP12, MMP13, MMP7, MNDA, MRC1, MUC13, NBL1, NCAN, NCR1, NCR3LG1, NCS1, NECTIN2, NECTIN4, NEFL, NELL1, NELL2, NFASC, NIT1, NOS1, NPC2, NPDC1, NPHS1, NPPB, NRP1, NXPH3, OCLN, OGN, OMD, OMG, PALM, PALM2AKAP2, PARP1, PCDH7, PCDHB15, PDCD1LG2, PDGFRA, PEPD, PGF, PHLDB1, PHOSPHO1, PI3, PIGR, PIK3AP1, PIK3IP1, PILRB, PINLYP, PLA2G7, PLAUR, PLPBP, PLXNB3, PNLIPRP2, POF1B, PON1, PPP1R14D, PQBP1, PRAP1, PRDX2, PRDX6, PRG2, PRL, PROCR, PRRT3, PRSS27, PRSS8, PSAPL1, PSMD9, PSMG3, PTGDS, PTK7, PTPRF, PTPRH, PTPRZ1, PVR, PYY, QDPR, RAB6A, RASA1, RBFOX3, RBKS, RBP2, REG1A, REG1B, REG3A, REG4, RELT, REN, RGL2, RGMB, RNASE1, RNASE6, RNASET2, RNF149, ROBO4, ROR1, RSPO3, RTN4R, S100A4, S100P, SAA4, SCARA5, SCARB2, SCARF2, SCG2, SCGN, SDC4, SEL1L, SEMA3F, SEPTIN8, SETMAR, SHISA5, SIGLEC10, SIRPB1, SKAP1, SLAMF1, SLAMF7, SLAMF8, SLITRK1, SLITRK2, SLITRK6, SMOC2, SNCA, SNCG, SOD1, SORCS2, SORD, SPINK1, SPINK4, SPINT2, SPOCK1, SPON1, SPON2, SPRR3, ST13, STC2, TACSTD2, TAFA5, TCL1A, TCN2, TFF1, TFF2, TFF3, TGFA, TGFBI, TGFBR2, TGFBR3, TGM2, TGOLN2, THBD, THOP1, THY1, TIMP1, TIMP4, TNFRSF10A, TNFRSF10B, TNFRSF11A, TNFRSF12A, TNFRSF13B, TNFRSF14, TNFRSF19, TNFRSF1A, TNFRSF1B, TNFRSF21, TNFRSF4, TNFRSF9, TNFSF10, TNFSF11, TNFSF12, TNFSF13, TNXB, TPMT, TXNRD1, ULBP2, UMOD, VASN, VCAM1, VSIG2, VSIG4, VWC2, WDR46, WFDC2, WNT9A, XCL1, XG, XPNPEP2, YAP1, YOD1
Column: 41467_2025_64634_MOESM4_ESM.xlsx-Fig_2e-Proteins_2

Genes (291): ACP5, ACTA2, ACVRL1, ADA2, ADAMTS8, ADGRE5, ADGRG1, ADGRG2, AFP, AGR2, AMBP, AMY2A, AMY2B, ANGPTL4, APOA4, AREG, ASGR1, B2M, B4GALT1, B4GAT1, BCAN, BTN2A1, BTN3A2, C1QTNF1, CA12, CALB2, CALCA, CBLN4, CCL11, CCL15, CCL21, CCN4, CCN5, CD109, CD14, CD160, CD1C, CD207, CD27, CD276, CD28, CD300E, CD300LG, CD302, CD4, CD5, CD74, CD83, CDH1, CDH17, CDHR5, CELA3A, CGREF1, CHAD, CHCHD10, CHGA, CHI3L1, CHIT1, CKAP4, CKB, CLEC3B, CLEC7A, CLMP, CLPS, CNTN5, COL18A1, COL1A1, COL6A3, COLEC12, CPA1, CPA2, CPB1, CPE, CREG1, CRISP2, CRTAC1, CSF1, CST3, CST7, CTHRC1, CTRB1, CTRC, CTSO, CTSZ, DCBLD2, DCN, DKK4, DLL1, DPEP1, DSC2, DSCAM, DSG2, DSG4, EDA2R, EFEMP1, EFNA1, EFNA4, ELN, ENTPD6, EPHA1, EPHA2, EPHB4, EPO, FABP1, FABP3, FABP4, FAM3C, FAM3D, FCN2, FGF20, FGF5, FGFBP1, FRZB, FSTL3, GALNT3, GCG, GCNT1, GDF15, GFRA1, GHR, GIMAP8, GM2A, GPNMB, GPR37, GRN, GZMB, HADH, HAVCR1, HAVCR2, HSD11B1, HSPB6, IFNAR1, IGFBP2, IGFBP3, IGFBP4, IGFBP6, IL10, IL15, IL17C, IL17RA, IL18BP, IL18R1, IL1R1, IL1RN, IL2RA, IL33R, IL4R, ITGA11, ITGA6, ITGAV, ITIH3, KIRREL2, KLB, KLK4, KLK7, KLKB1, KLRB1, KLRD1, KRT19, LAIR1, LAYN, LCN15, LCN2, LGALS3, LGALS4, LGALS9, LIFR, LILRB4, LPA, LRIG1, LRRN1, LTBR, MAG, MANSC1, MASP1, MMP3, MUC13, MYBPC1, NAAA, NBL1, NCAN, NCR1, NECTIN2, NECTIN4, NEFL, NELL1, NFASC, NPHS1, NPHS2, NPTX1, NPTXR, NPY, NRP1, NTRK3, OGN, OMD, OMG, OSMR, PCOLCE, PGF, PHYKPL, PIK3IP1, PILRB, PLA2G10, PLA2G1B, PLA2G7, PLAU, PLAUR, PLXNB2, POF1B, POMC, PON3, PRAP1, PRSS2, PSG1, PSPN, PTEN, PTK7, PYY, RAB6A, RBP2, REG1A, REG1B, REG3A, REG4, RELT, REN, RETN, RNASE1, RNASE6, RNASET2, ROBO2, RTN4R, S100P, SCARA5, SCARB2, SCGN, SEL1L, SEMA7A, SERPINI1, SFTPA2, SHISA5, SIGLEC1, SIGLEC6, SIRPB1, SLITRK1, SLITRK2, SLITRK6, SMAD5, SMPDL3A, SNCG, SPINK1, SPINK4, SPOCK1, SPON1, SPON2, TCN2, TFF1, TFF2, TFF3, TFRC, TGFA, TGFBI, TGFBR2, TGOLN2, TIMP4, TMPRSS15, TNFRSF10A, TNFRSF10B, TNFRSF11A, TNFRSF12A, TNFRSF14, TNFRSF19, TNFRSF1A, TNFRSF1B, TNFRSF4, TNFRSF6B, TNFRSF9, TNFSF12, TNXB, TSHB, TSPAN1, ULBP2, UMOD, VASN, VCAM1, VCPKMT, VSIG4, WIF1, XG, ZBTB17
Column: 41467_2025_64634_MOESM4_ESM.xlsx-Fig_2e-Proteins_3

Genes (81): ACVRL1, ADGRG1, ADGRG2, AGRN, ANGPTL3, APCS, APOA4, APOC1, APOL1, ASGR1, BCAN, CCL15, CCL20, CCL3, CCL7, CCL8, CD163, CD1C, CD300E, CD4, CHAD, CHGB, CKB, COL6A3, CRH, CXCL16, DSG4, FABP1, FABP4, FGFBP1, FOLR2, GDF15, GSTA1, GUSB, HYAL1, IGFBP2, IL15, IL17RB, IL6, ITGA11, ITGAV, KYNU, LAIR1, LBP, LEPR, LGALS4, LGALS9, LILRA5, LILRB4, LMNB2, LRTM2, MSR1, NELL1, NPC2, NPTXR, OGN, OMG, PLA2G7, PLAT, PON3, PRAP1, PRRT3, PTPRR, RNASE1, RTN4R, SCARB2, SETMAR, SIGLEC1, SLAMF7, SLITRK1, SNCG, SPINK4, TFRC, TGFBI, TNFRSF10A, TNFRSF11A, TNFRSF13B, TNFSF12, TPP1, VSIG2, VSIG4
Column: 41467_2025_64634_MOESM4_ESM.xlsx-Fig_2f-g-Proteins

Genes (164): ACVRL1, ADGRE2, ADGRG2, ADM, AGRN, ANG, ANXA10, APLP1, APOC1, ASGR1, ATRAID, B2M, B4GAT1, BCAN, BMPER, BPIFB2, BSG, C1QTNF1, CCL14, CCL15, CCL20, CCL3, CCL7, CCL8, CCN5, CD163, CD27, CD300A, CD300E, CD302, CD4, CD48, CD59, CD74, CD79B, CD86, CEACAM21, CFD, CHIT1, CHRDL1, CILP, CKAP4, CKB, COL18A1, COL6A3, COLEC12, CREG1, CSF1, CST3, CTHRC1, CTSO, CTSZ, CXCL16, DCXR, DLL1, DPY30, DTNB, EDA2R, EFEMP1, ERBB2, FABP3, FABP4, FGFR2, FOLR2, FSTL1, FSTL3, GDF15, GHRL, GOLM2, GPR37, GSTA1, GUSB, HAVCR2, IGFBP2, IGFBP4, IGFBP6, IGFBP7, IL18R1, IL19, IL2RA, IL6, ITGAV, KLK13, KLRD1, KYNU, LAIR1, LBP, LEPR, LETM1, LGALS9, LILRA5, LMNB2, LRIG1, LRP11, LTBR, MAMDC2, MMP12, MRC1, MSR1, NBL1, NPC2, NPTXR, OCLN, OGN, OMG, PALM, PALM2AKAP2, PHLDB1, PILRA, PILRB, PLA2G10, PLAT, PLAUR, PON3, PRAP1, PRRT3, PRSS53, PSAP, REG3A, RELT, REN, RETN, RNASE1, RNASE6, RTN4R, SCARA5, SCARB2, SEL1L, SEMA3F, SERPINF1, SETMAR, SHISA5, SIGLEC1, SIGLEC6, SIRPB1, SMOC1, SMOC2, SNCG, SPOCK1, SPON2, TACSTD2, TCL1A, TFF1, TFF2, TFRC, TGFBR2, THY1, TIMP1, TNFRSF10A, TNFRSF10B, TNFRSF10C, TNFRSF11A, TNFRSF11B, TNFRSF13B, TNFRSF14, TNFRSF1A, TNFRSF1B, TNFRSF6B, TPP1, TXNRD1, VSIG2, VSIG4, WFDC2, YAP1
Column: 41467_2025_64634_MOESM4_ESM.xlsx-Fig_2f-g-Proteins_1

Genes (5): CCL21, CTSL, HYAL1, MSR1, SPON1
Column: 41467_2025_64634_MOESM4_ESM.xlsx-Fig_2f-g-Proteins_2

Genes (91): ACVRL1, ADGRE2, ADM, AGRN, ANXA10, APOC1, ASGR1, ATRAID, BPIFB2, BTN2A1, C1QTNF1, CCL20, CCL3, CCL8, CD163, CD28, CD300E, CD46, CD48, CD59, CD74, CD79B, CD83, CEACAM21, CFD, CKAP4, COL18A1, COL6A3, COLEC12, CSF1, CST3, CXCL16, DLL1, DPY30, EDA2R, EFEMP1, EFNA4, FABP4, FCER2, FGF23, FOLR2, FSTL1, FSTL3, GASK1A, GOLM2, GRN, GUSB, HAVCR2, IGFBP7, KLK13, KLRD1, LAIR1, LBP, LGALS9, LILRA5, MASP1, MMP12, MSR1, NPC2, NPTXR, OGN, PALM2AKAP2, PLAUR, PON3, PRSS53, PSAP, REG3A, RELT, REN, RETN, RNASE6, SCARB2, SERPINF1, SIGLEC1, SIRPB1, SNCG, TFF1, THY1, TIMP1, TIMP4, TNFRSF10A, TNFRSF10B, TNFRSF10C, TNFRSF11B, TNFRSF13B, TNFRSF14, TNFRSF1B, TNFRSF6B, TNFSF13, TPP1, VSIG4
Column: 41467_2025_64634_MOESM4_ESM.xlsx-Fig_2f-g-Proteins_5

Genes (39): ADAM15, ADGRG2, ANGPTL3, B4GAT1, CD14, CD28, CD300C, CD300LF, CD5, CD7, CD83, CGA, CLMP, CTHRC1, CTSS, DSC2, EFNA1, EPHB6, FABP4, FCER2, FOLR2, GRN, IGFBP3, IL12B, KIRREL2, LAYN, LRRN1, MMP3, MYL3, NCR1, PDCD1, PRG2, SMOC2, TNFRSF21, TNFRSF4, TNFRSF8, TNFRSF9, ULBP2, XG
Column: 41467_2025_64634_MOESM4_ESM.xlsx-Fig_2f-g-Proteins_6

Genes (59): ACVRL1, ADM, AGRN, ARG1, ASGR1, B2M, B4GAT1, BPIFB2, C1QTNF1, CALB2, CCL15, CD300E, CD302, CD74, CD79B, CFD, CHRDL1, CKAP4, COL18A1, COL6A3, CRTAM, CSF1, CST3, DPY30, EDA2R, EFEMP1, FABP4, FSTL3, GYS1, IL19, KLK13, LAIR1, LBP, LEPR, LILRA5, MMP7, NBL1, NPC2, OGN, PILRB, PLAUR, PON3, PRRT3, PSAP, RELT, REN, RETN, SCARB2, SEL1L, SEMA3F, SIGLEC1, SLITRK1, SNCG, TFF1, TNFRSF10A, TNFRSF10B, TNFRSF14, TPP1, TXNRD1
Column: 41467_2025_64634_MOESM4_ESM.xlsx-Fig_2f-g-Proteins_8

Genes (41): ADAM15, ADGRG2, ANGPTL3, B4GAT1, CD14, CD28, CD300C, CD300LF, CD5, CD7, CD83, CGA, CLMP, CTHRC1, CTSS, DSC2, EFNA1, EPHB6, FABP4, FCER2, FOLR2, GRN, IGFBP3, IL12B, KIRREL2, LAYN, LRRN1, MMP3, MYL3, NCR1, PDCD1, PON3, PRG2, RPE, SMOC2, TNFRSF21, TNFRSF4, TNFRSF8, TNFRSF9, ULBP2, XG
Column: 41467_2025_64634_MOESM4_ESM.xlsx-Fig_2f-g-Proteins_11

Genes (150): ADA2, ADGRE5, ADGRG1, ADGRG2, ADM, AFP, AGRN, AGRP, AMBP, ANGPTL3, ANXA4, APOC1, APOD, APOM, ASGR1, AXL, B4GAT1, BCAN, BLMH, C1QL2, C2, CA6, CALB2, CD160, CD163, CD4, CD8A, CDH1, CDH15, CDH2, CHAD, CNTN5, COL1A1, COL6A3, COLEC12, COMP, CPE, CPM, CRHBP, CRTAC1, CSF1, CTSO, CTSS, CTSZ, DMP1, DNER, DPP4, ENPP5, EPHA1, FABP1, FABP4, FCER2, FGF16, FGFBP1, FGFBP3, FGFR2, FOLR2, GCG, GDF15, GHRL, GIMAP7, GNPDA2, GOT1, GPA33, GPR37, GSR, GYS1, HGS, HSD11B1, IGFBP4, IL12B, IL12RB1, IL18R1, IL1R1, IMPA1, ITGA11, ITGA2, ITGAV, KLRB1, KLRD1, LAG3, LBP, LGALS4, LGALS9, LRP11, LRTM2, MATN3, MUC13, NCAM1, NCAN, NELL1, NELL2, NFASC, NPTXR, NPY, NXPH3, OMD, PHYKPL, PLA2G7, PLB1, PLPBP, PON3, PPCDC, PRAP1, PRCP, PRSS8, PTPRH, PTPRZ1, RAB6A, RAD23B, REG1A, REG1B, REG4, REN, RIGI, RNASE1, RNASET2, RTN4R, S100A14, SEMA3F, SEMA7A, SERPINF1, SERPINI1, SFTPA2, SIGLEC1, SIGLEC10, SIRPB1, SLITRK1, SLITRK2, SNCG, SPINK1, SPINK4, STC2, TEK, TFF1, TFF3, TGFA, TNFRSF11A, TNFRSF12A, TNFRSF1A, TNFRSF1B, TNXB, TPMT, TXNRD1, UMOD, VCAM1, VSIG4, WIF1, XG, XPNPEP2
Column: 41467_2025_64634_MOESM4_ESM.xlsx-Fig_3a-Proteins

Genes (53): ADAMTS13, AFM, AHSG, APOA2, ART3, BPIFB2, BSG, CA9, CD300LG, CDHR5, CES1, CFP, CHGB, CHRDL1, CKB, DCXR, DSG2, ELN, ENO3, FBLN2, FCN2, FGL1, GALNT2, GASK1A, GH1, GHR, GSTA1, GUCA2A, GUSB, HRC, IGFBP2, IL17RB, ITIH3, KLB, KYNU, LDLR, LEPR, LTBP2, MASP1, MCAM, MEP1B, MMP3, NEFL, OSMR, PLA2G10, PRRT3, PSG1, SLC39A14, SORD, TACSTD2, TIMP4, WFIKKN1, WNT9A
Column: 41467_2025_64634_MOESM4_ESM.xlsx-Fig_3a-Proteins_1

Genes (131): AFP, AMBP, ANPEP, ANXA5, AOC3, AREG, ARG1, AXL, B2M, BSG, C1QA, CCL11, CCL20, CCL21, CCL3, CCL8, CD163, CD1C, CD27, CD274, CD276, CD28, CD4, CD46, CD48, CD5, CD55, CD59, CD7, CD74, CD83, CD86, CD8A, CDH1, CDH17, CDH2, CHI3L1, CLEC7A, COL18A1, COL1A1, CSF1, CST3, CTSL, CTSS, CX3CL1, CXCL9, DCN, DPP4, EDN1, ELN, EPHA2, EPO, ERBB2, F2, FAS, FGF16, FGF5, FGFR2, FN1, GDF15, GZMB, HAVCR1, HAVCR2, HSPG2, IFNGR1, IGF1R, IGFBP3, IL10, IL12RB1, IL15, IL17A, IL18R1, IL1R1, IL2RA, IL4R, IL6, IL6ST, ITGA2, ITGA6, ITGAV, KLRB1, KLRD1, KRT19, LAG3, LAMP1, LCN2, LGALS3, LGALS9, MMP12, MMP3, MMP7, MRC1, MSR1, NCAM1, NCR1, NGFR, NOTCH1, NRP1, OCLN, PDCD1, PDCD1LG2, PDGFRA, PGF, PLAT, PLAU, PLAUR, PRL, REN, SCARB2, SIGLEC1, SIRPA, SLAMF1, SNCA, TEK, TFRC, TGFA, TGFBI, TGFBR2, THBD, THY1, TIMP1, TIMP2, TNFRSF14, TNFRSF1A, TNFRSF1B, TNFRSF4, TNFRSF8, TNFRSF9, TNFSF10, TNFSF11, VCAM1
Column: 41467_2025_64634_MOESM4_ESM.xlsx-Fig_3c-name; 41467_2025_64634_MOESM4_ESM.xlsx-Fig_3c-shared_name

Genes (107): ACP5, ACTA2, ADA2, ADAM15, ADAMTS13, ADGRE5, AMY2A, AMY2B, ANGPTL3, ANPEP, AOC3, ART3, AXL, BOC, C1QTNF1, CCL14, CCL15, CCN3, CD14, CD163, CD46, CD55, CD59, CDH1, CES1, CGREF1, CHI3L1, CHIT1, CHRDL2, CLEC1A, COL18A1, COL4A1, COL6A3, COMP, CPB1, CST3, CTSL, CTSZ, CXCL16, DCN, EFEMP1, EPHB4, ESAM, FABP4, FAM3C, FCN2, GAS6, GDF15, GP2, GPNMB, GPR37, GUSB, HSPG2, HYAL1, HYOU1, ICAM2, IGFBP6, IGFBP7, IGFBPL1, IL18BP, IL19, IL2RA, IL33R, IL6ST, LCN2, LGALS3, LILRA5, LRP11, LTBP2, MCAM, MMP7, NECTIN2, NOTCH1, NPDC1, NPPB, NRCAM, NRP1, OSMR, PCDH17, PDGFRA, PI3, PLXNB2, PRCP, PRSS2, PTGDS, PTPRF, QPCT, REG1A, REN, RNASET2, SDC4, SEMA3F, SEMA7A, SIRPA, SLITRK6, SPON2, TCN2, TFF3, TGFBI, THBD, TIMP1, TINAGL1, TNFRSF10C, UMOD, VASN, VCAM1, XG
Column: 41467_2025_64634_MOESM4_ESM.xlsx-Fig_6a-b-Proteins

Paper: PMC12578989 (part 2 of 2)
